Paper: PMC10319429
Gene lists read by software from the paper's tables and supplementary files (Rummagene). Names were converted to human gene symbols, whatever the organism studied; row order is not kept.

Column: pwac059_suppl_supplementary_table_s2.xlsx-DEGs_of_gastric_corpus_10X-Unnamed_6
Caption: al., 2019. Based on the differentially expressed genes (DEGs) (Figs. 1D, S1C, and S1D; **Table S2**)  Click here for additional data file
Genes (1485): AADAC, AAK1, AAMDC, ABCC3, ABHD12, ABHD14A, ABHD2, ABLIM1, ACADM, ACADS, ACADVL, ACAT1, ACO2, ACP5, ACSL1, ACSL3, ACSM3, ACSS1, ACTB, ACTG1, ACTN4, ADA, ADAM15, ADGRD1, ADH1C, ADI1, ADIRF, ADM, ADTRP, AFTPH, AGPAT2, AGR2, AGR3, AHCYL1, AHNAK, AIFM1, AK1, AK3, AKAP1, AKAP9, AKIRIN1, AKR1B1, AKR1B10, AKR1C1, AKR1C2, AKR1C3, AKR7A3, ALCAM, ALDH1A1, ALDH3A1, ALDH3A2, ALDH6A1, ALDOA, ALG5, ANAPC11, ANAPC13, ANAPC16, ANG, ANKRD36C, ANKRD37, ANLN, ANO1, ANP32B, ANP32E, ANXA10, ANXA2, ANXA5, AP1B1, AP2S1, APIP, APLP1, APLP2, APOBEC2, APOO, APOOL, AQP4, ARF6, ARFGEF3, ARFIP2, ARHGAP11A, ARHGAP18, ARHGAP24, ARHGDIA, ARHGEF28, ARL14, ARL4A, ARL6IP1, ARPC1A, ARPC4, ARPC5, ARRDC4, ASF1B, ASPH, ASPM, ATF3, ATF7IP2, ATOX1, ATP11B, ATP1B1, ATP2A3, ATP4A, ATP4B, ATP5F1A, ATP5F1B, ATP5F1C, ATP5F1D, ATP5F1E, ATP5IF1, ATP5MC1, ATP5MC3, ATP5ME, ATP5MF, ATP5MG, ATP5MJ, ATP5MK, ATP5PB, ATP5PD, ATP5PF, ATP5PO, ATP6AP2, ATP6V0B, ATP6V1B2, ATP6V1D, ATP6V1E1, ATP6V1G1, ATP6V1H, ATP8A1, ATPAF1, AUH, AURKA, AURKAIP1, AURKB, AZGP1, B2M, B3GNT7, B4GALNT3, B4GALT1, BAG1, BANF1, BAZ2B, BCAM, BCAS1, BCAT2, BCKDHB, BEX1, BEX2, BEX3, BEX4, BEX5, BIK, BIRC3, BIRC5, BLOC1S1, BLVRB, BNIP3, BOLA3, BRI3BP, BRWD1, BSG, BTBD3, BTF3, BTG2, BUB3, BUD31, C11orf58, C12orf57, C16orf89, C18orf32, C19orf33, C1GALT1, C1orf116, C1orf122, C6orf58, C9orf152, CA2, CA9, CACYBP, CALM1, CALM2, CALM3, CALR, CAPG, CAPN8, CAPN9, CAPNS1, CAPZB, CARHSP1, CASP3, CAST, CAT, CAVIN3, CBR1, CBX3, CBX6, CCDC167, CCDC34, CCDC88B, CCKBR, CCL20, CCNA2, CCNB1, CCNB1IP1, CCNB2, CCND1, CCNG1, CCNI, CCNL1, CCPG1, CCT5, CCT6A, CD164, CD24, CD320, CD46, CD47, CD59, CD63, CD74, CDC20, CDC25B, CDC42EP3, CDCA3, CDCA5, CDCA8, CDK1, CDK6, CDKN3, CEBPD, CENPA, CENPF, CENPK, CENPM, CENPN, CENPW, CEP15, CEP350, CEP55, CERS2, CERS4, CES2, CFL1, CHCHD10, CHCHD2, CHCHD3, CHD6, CHGA, CHGB, CHMP2A, CHMP5, CHPT1, CHST3, CIAO2A, CIAO2B, CIB1, CIRBP, CISD1, CISD3, CKAP2, CKB, CKLF, CKM, CKMT1B, CKMT2, CKS1B, CKS2, CLCN3, CLDN18, CLDN4, CLIC1, CLIC6, CLK1, CLMN, CLOCK, CLTB, CLU, CMC2, CMTM4, CNIH4, CNKSR3, CNN3, CNOT12, CNOT7, COA3, COBLL1, COL2A1, COMMD4, COMMD6, COMTD1, COPE, COPS9, COQ10B, COQ8A, COTL1, COX14, COX17, COX20, COX4I1, COX5A, COX5B, COX6A1, COX6B1, COX6C, COX7A2, COX7A2L, COX7B, COX7C, COX8A, COXFA4, COXFA4L3, CPA2, CPE, CPEB4, CPM, CPTP, CREB3, CREB3L4, CRELD2, CRIP1, CRLS1, CS, CSF1R, CST3, CSTA, CSTB, CTIF, CTNNA1, CTNND1, CTSD, CTSE, CUTA, CXADR, CXCL17, CXCL2, CXCL3, CXCL8, CYB5R1, CYBA, CYBRD1, CYC1, CYCS, CYFIP2, CYP2C18, CYP2S1, CYP3A5, CYSTM1, CYTH2, DAD1, DBI, DBN1, DBT, DCXR, DDT, DDX21, DDX39A, DDX5, DECR1, DEK, DENND2B, DEPP1, DEPTOR, DERL3, DGLUCY, DHCR24, DHFR, DHRS7, DIAPH3, DIRAS3, DLD, DLGAP5, DNAJA1, DNAJB1, DNAJB9, DNAJC15, DNASE1, DPP7, DSG2, DST, DTYMK, DUSP1, DUSP19, DUSP4, DUT, DYNC2I2, DYNLL1, DYNLT1, ECE1, ECHDC1, ECHS1, ECI2, ECT2, EDF1, EDN1, EEF1A1, EEF1B2, EEF1D, EEF1E1, EEF2, EEIG1, EFCAB14, EFHD2, EFNA1, EFNB2, EGR1, EGR3, EID1, EIF1, EIF2A, EIF2S2, EIF3B, EIF3E, EIF3L, EIF4A2, EIF5A, EIF5A2, ELAPOR1, ELAVL1, ELK4, ELL2, ELOB, ELOVL6, ENC1, ENO1, EPB41L1, EPC1, EPCAM, EPHX1, EPN3, ERBB3, ERGIC1, ERGIC2, ERH, ERI3, ERLN, ERO1B, ERP27, ESRRG, ETFA, ETFB, ETFRF1, ETNK1, EVL, EXOC7, EZR, FA2H, FABP5, FAHD2B, FAM107B, FAM13A, FAM162A, FAM3C, FAM3D, FAT1, FBP2, FCGBP, FCGRT, FDPS, FEN1, FGA, FGD4, FILIP1L, FKBP11, FKBP1B, FKBP8, FMO5, FMOD, FNDC3A, FOS, FOSB, FOXM1, FOXP1, FRK, FTH1, FTL, FUS, FUT9, FXYD3, FXYD4, FZD8, G0S2, GABARAP, GABARAPL1, GABARAPL2, GADD45B, GALE, GALNT3, GALNT6, GAMT, GAPDH, GAS2L1, GAS6, GATA6, GC, GCHFR, GCNT2, GDE1, GDF15, GDI1, GDI2, GFRA3, GGCT, GGH, GHITM, GHRL, GIPC1, GKN1, GKN2, GLO1, GLOD4, GLUL, GMDS, GMPR, GNB2, GNMT, GNS, GOLM1, GOT1, GOT2, GPR155, GPR160, GPRC5A, GPRC5C, GPSM2, GPT2, GPX1, GPX2, GPX4, GRIP2, GRSF1, GSN, GSTA1, GSTA4, GSTM3, GSTO1, GSTP1, GTF2I, GTSE1, GUK1, H2AC20, H2AJ, H2AX, H2AZ1, H2AZ2, H2BC21, H3-3A, H3-3B, H4C3, HACD1, HACD3, HADHB, HBEGF, HBP1, HDC, HDDC2, HDGF, HELLS, HEPACAM2, HERPUD1, HIBADH, HIF1A, HIGD1A, HINT1, HINT2, HIP1R, HIPK2, HK2, HLA-A, HLA-B, HLA-C, HLA-DPB1, HLA-DRA, HLA-DRB5, HMGA1, HMGB1, HMGB2, HMGB3, HMGCS2, HMGN1, HMGN2, HMMR, HMOX2, HNRNPA2B1, HNRNPA3, HNRNPAB, HNRNPD, HNRNPM, HNRNPR, HOMER2, HOOK2, HOPX, HP1BP3, HPCAL1, HPGD, HRH2, HSD17B11, HSD17B12, HSP90AA1, HSP90B1, HSPA1B, HSPA5, HSPA8, HSPA9, HSPB1, HSPD1, HSPE1, ID1, ID2, ID3, IDH2, IDI1, IDS, IER2, IER3, IFI27, IFI27L2, IFI6, IFRD1, IFT20, IGFBP2, IGFBP5, IGSF3, IL1R2, IL1RN, IL33, IL6ST, IMMT, IMPDH1, INF2, INSIG1, INTS6, IP6K2, IQGAP2, IQGAP3, IRF2BP2, IRX2, ISCA1, ISCU, ISG20, ITFG1, ITGA6, ITGB3BP, ITGB4, ITIH5, ITM2B, ITM2C, IVNS1ABP, JPT1, JUN, JUNB, JUND, JUP, KCNE2, KCNE3, KCNJ15, KCNJ16, KCNQ1, KCTD12, KCTD14, KGD4, KIAA1191, KIF11, KIF1A, KIF1C, KIF20B, KIFC1, KIT, KLF10, KLF2, KLF6, KLF9, KLHL24, KLK11, KLK12, KPNA2, KPNB1, KRT18, KRT19, KRT8, KRTCAP2, KTN1, LAD1, LAMP2, LAMTOR4, LAPTM4A, LASP1, LBR, LCN2, LDHA, LDHB, LEPR, LGALS4, LGALS9, LGALS9C, LGMN, LHX5, LIFR, LIMA1, LIMS1, LIPF, LMAN1, LMNA, LMNB1, LMNB2, LRIG1, LRPAP1, LRRC17, LSM2, LSM3, LSM4, LSM5, LSM7, LTAP1, LTF, LY6H, LYPLA1, LYZ, MACROH2A1, MAD2L1, MAFF, MAGED2, MAL2, MANF, MAOB, MAP4K3, MAPK3, MARCHF6, MARCKS, MAST4, MAZ, MBIP, MBOAT7, MCL1, MCM7, MCRIP1, MCRIP2, MDH1, MDH2, MDK, ME1, ME3, MECOM, MELK, MGAT4B, MGLL, MGST2, MGST3, MIA, MICALL1, MICOS10, MICOS13, MICU2, MIEN1, MIF, MIS18A, MKI67, MLPH, MMP1, MMP15, MMUT, MORF4L1, MPC1, MPC2, MPP7, MRPL12, MRPL14, MRPL35, MRPL37, MRPL41, MRPL51, MRPL52, MRPS12, MRPS18B, MRPS6, MRPS7, MRS2, MS4A8, MSI2, MSMB, MT-ATP6, MT-CO1, MT-CO2, MT-CO3, MT-CYB, MT-ND1, MT-ND2, MT-ND3, MT-ND4, MT-ND4L, MT-ND5, MT-ND6, MT1A, MT1E, MT1F, MT1G, MT1H, MT1M, MT1X, MT2A, MTFP1, MTLN, MTURN, MTX2, MUC1, MUC5AC, MUC6, MUCL3, MVP, MYBL2, MYC, MYDGF, MYH14, MYL12A, MYL12B, MYL6, MYL6B, MYLIP, MYO19, MYORG, MYRIP, MZT1, MZT2A, MZT2B, N4BP2L2, NAA38, NADK2, NAP1L1, NAPRT, NBEAL1, NBL1, NBPF12, NBR1, NCKAP1, NDFIP2, NDRG1, NDRG2, NDUFA1, NDUFA10, NDUFA12, NDUFA13, NDUFA2, NDUFA3, NDUFA5, NDUFA6, NDUFA7, NDUFA8, NDUFA9, NDUFAB1, NDUFB1, NDUFB10, NDUFB2, NDUFB3, NDUFB4, NDUFB5, NDUFB6, NDUFB7, NDUFB8, NDUFB9, NDUFC1, NDUFC2, NDUFS1, NDUFS2, NDUFS3, NDUFS4, NDUFS5, NDUFS6, NDUFS7, NDUFS8, NDUFV1, NDUFV2, NEDD4L, NFE2L1, NFE2L2, NFIB, NFKBIZ, NFU1, NHERF1, NHP2, NIN, NIPSNAP2, NIPSNAP3A, NKTR, NME1, NMRK1, NNT, NOP10, NOP53, NOSTRIN, NPC2, NQO1, NR0B2, NR2F2, NR2F6, NR4A1, NR4A2, NT5C, NTN4, NUCB2, NUCKS1, NUCLEOLIN, NUDC, NUDT1, NUPR1, NUSAP1, OAT, OAZ1, ODAM, OPA1, ORMDL2, ORMDL3, OXCT1, P4HB, P4HTM, PA2G4, PABPC1, PAFAH1B3, PAIP2, PAIP2B, PAPSS1, PAQR5, PBK, PBLD, PBX1, PBXIP1, PCBP1, PCDH7, PCDH9, PCLAF, PCM1, PCNA, PCSK1N, PCSK7, PDCD4, PDE4C, PDGFD, PDHA1, PDHB, PDHX, PDIA2, PDIA3, PDIA4, PDIA6, PDILT, PDK4, PEBP1, PET100, PEX7, PFDN5, PFN1, PFN2, PGA3, PGA4, PGA5, PGAM1, PGAP6, PGC, PHGR1, PHIP, PHLDA1, PHPT1, PIGN, PIGR, PIK3C2G, PINK1, PIP4K2C, PKIB, PKM, PKP3, PLA2G10, PLA2G12A, PLAC8, PLCD3, PLD3, PLEC, PLEKHB2, PLEKHJ1, PLK1, PLP2, PLPP5, PLS1, PLTP, PLXNB2, PMM1, PNISR, PNKD, PNPLA4, PNRC1, POLE4, POLR2L, POMP, PPARGC1A, PPCS, PPIA, PPIB, PPIF, PPM1G, PPP1CA, PPP1R15A, PPP1R16A, PPP2R1B, PPP2R3A, PPP2R5A, PPP6R1, PRC1, PRDX1, PRDX2, PRDX3, PRDX4, PRDX5, PRDX6, PRELID1, PRKAA1, PRKACB, PRKDC, PROX1, PRPS2, PRR13, PRR15L, PRSS23, PRSS3, PRXL2A, PSAP, PSAPL1, PSCA, PSD3, PSMA3, PSMA4, PSMA7, PSMB10, PSMB2, PSMB3, PSMB8, PSMB9, PSMC3, PSME2, PSMG3, PTBP1, PTGER3, PTGES3, PTMA, PTP4A1, PTP4A3, PTPN4, PTPRN2, PTPRZ1, PTTG1, PTTG1IP, PWWP2A, PXMP2, QDPR, QSOX1, RAB10, RAB11A, RAB11FIP2, RAB17, RAB25, RAB27A, RAB27B, RAB3C, RAB4A, RABAC1, RAC1, RACGAP1, RACK1, RAD21, RAD51AP1, RAMP1, RAN, RANBP1, RAP1GAP, RAP1GAP2, RAP2B, RARRES2, RASD1, RASEF, RASSF3, RB1CC1, RBBP7, RBM47, RBM8A, RBP1, RBPMS2, RBX1, RCOR3, REG1A, REP15, RETREG1, REXO2, RFC3, RFLNA, RGMB, RGS3, RGS5, RHBDD2, RHEB, RHOA, RHOB, RHOT1, RHOU, RNASE1, RNASEH2A, RNF10, RNF128, RNF13, RNF14, RNPEP, RNPEPL1, RNPS1, ROMO1, RPA3, RPL10, RPL10A, RPL11, RPL12, RPL13, RPL15, RPL17, RPL22L1, RPL23, RPL28, RPL29, RPL3, RPL31, RPL32, RPL34, RPL35A, RPL36A, RPL36AL, RPL39, RPL39L, RPL5, RPL6, RPLP1, RPN1, RPS12, RPS15A, RPS18, RPS19, RPS2, RPS20, RPS27, RPS4X, RPS4Y1, RPS5, RPS6, RPS6KA5, RPS8, RPS9, RRBP1, RRM1, RRM2, RSL24D1, RTN4, S100A11, S100A14, S100A16, S100A6, S100P, SACK1D, SAFB2, SARAF, SAT1, SAT2, SCAND1, SCD, SCG3, SCG5, SCGN, SCPEP1, SDC2, SDC4, SDCBP, SDCBP2, SDF2L1, SDHA, SDHB, SDHC, SDHD, SEC11C, SEC61A1, SEC61B, SEC61G, SEC62, SEC63, SECISBP2L, SELENOK, SELENOM, SELENOP, SELENOW, SERBP1, SERF2, SERINC2, SERP1, SERPINA1, SERPINA4, SERPINA5, SERPINB6, SERTAD1, SET, SEZ6L2, SF3B5, SFN, SFPQ, SGO1, SH3BGRL, SH3BGRL2, SH3BGRL3, SH3GL2, SH3YL1, SIGLEC11, SIK2, SIVA1, SKA2, SKP1, SLC12A2, SLC16A1, SLC16A7, SLC18A2, SLC25A3, SLC25A36, SLC25A4, SLC25A5, SLC26A7, SLC26A9, SLC2A12, SLC35F5, SLC39A6, SLC40A1, SLC44A1, SLC44A2, SLC44A4, SLC4A2, SLC4A4, SLC60A1, SLC7A8, SLC9A1, SLIRP, SLPI, SMC2, SMC4, SMCO4, SMIM14, SMIM20, SMIM22, SMYD2, SNAP25, SNRNP25, SNRPB, SNRPD1, SNRPD3, SNRPE, SNRPF, SNRPG, SNRPN, SNU13, SNX6, SOCS3, SOD1, SOD2, SOSTDC1, SOX21, SOX4, SOX9, SPATS2L, SPC25, SPCS1, SPCS2, SPDEF, SPDL1, SPINK1, SPINT2, SPSB3, SPTBN1, SPTSSB, SQOR, SRI, SRP14, SRP9, SRSF2, SRSF3, SRSF5, SRSF8, SRSF9, SSR4, SSTR2, ST3GAL1, ST6GALNAC1, STARD10, STAT3, STK17A, STK24, STK39, STMN1, STT3B, STX12, SUCLG1, SUCLG2, SULT1B1, SULT1C2, SURF1, SVIP, SYF2, SYNE1, SYNGR1, SYNJ2BP, SYT13, SYTL2, TACC1, TACC3, TAF15, TAGLN2, TATDN1, TAX1BP1, TAX1BP3, TBC1D14, TBC1D4, TBC1D9, TBCA, TCEA1, TCEA3, TCEAL3, TCEAL8, TCEAL9, TEAD1, TERF2IP, TESC, TEX2, TEX264, TFCP2L1, TFF1, TFF2, TFRC, THRB, TIMM10, TIMM13, TIMM8B, TK1, TLE5, TM2D1, TM4SF4, TM7SF2, TMBIM6, TMC5, TMED1, TMED2, TMED6, TMEM106C, TMEM116, TMEM134, TMEM141, TMEM161B, TMEM171, TMEM176A, TMEM176B, TMEM53, TMEM54, TMEM59, TMEM70, TMEM86B, TMEM97, TMEM98, TMPO, TMPRSS2, TMSB10, TMSB4X, TMT1A, TOB1, TOMM5, TOP1, TOP2A, TOR1AIP2, TPD52, TPD52L1, TPI1, TPM1, TPM3, TPM4, TPX2, TRAK1, TRAM1, TRIB2, TRIM2, TRIM28, TRIM50, TRIM73, TRIR, TRNP1, TROAP, TSC22D1, TSC22D3, TSPAN1, TSPAN13, TSPAN8, TSPO, TST, TTC3, TUBA1A, TUBA1B, TUBA1C, TUBB, TUBB2A, TUBB2B, TUBB4B, TUSC3, TXN, TXNIP, TYMS, UBA5, UBB, UBC, UBE2C, UBE2L3, UBE2S, UBE2T, UBL3, UBL5, UBR4, UCP2, UGCG, UGDH, UGT2B15, UHRF1, UPF3A, UQCC2, UQCR10, UQCR11, UQCRB, UQCRC1, UQCRC2, UQCRFS1, UQCRH, UQCRHL, UQCRQ, UROS, USP1, USP53, USP8, VAMP2, VAMP8, VASP, VAV3, VCP, VDAC1, VDAC2, VEGFA, VEGFB, VILL, VIM, VPS29, VRK1, VSIG1, VSIG2, VSTM2L, VTI1B, WASF3, WBP2, WDR1, WFDC2, WIPF3, WSB1, WSB2, WWC1, XBP1, XPA, XRCC5, XYLT2, YBX1, YWHAB, YWHAH, YWHAQ, YWHAZ, ZBED11, ZBTB7C, ZCRB1, ZDHHC12, ZDHHC3, ZFAND1, ZFP36, ZFP36L1, ZFP36L2, ZKSCAN1, ZMYND8, ZNF219, ZNF385B, ZNF428, ZNRF2, ZWINT

Column: pwac059_suppl_supplementary_materials.pdf-1-PTPRC
Caption: 9,229 cells for 10× and 1,172 cells for STRT were retained for subsequent analyses (**Fig. S1A**)  Click here for additional data file
Genes (8): ATP4B, CHGA, FABP5, MUC5AC, MUC6, NME1, PECAM1, PGA3
